Paper: PMC9241928
Gene lists read by software from the paper's tables and supplementary files (Rummagene). Names were converted to human gene symbols, whatever the organism studied; row order is not kept.

Column: spectrum.01098-22-s002.xlsx-Annotation-MyList; spectrum.01098-22-s002.xlsx-Annotation-Gene_Symbol
Genes (13): DHX9 RIGI DDX21 DDX5 DDX27 DDX3X DDX56 DDX39A DHX15 DDX17 DDX19B DDX6 DDX39B

Column: spectrum.01098-22-s003.xlsx-Sheet1-DEAD_H-boxhelicases
Genes (8): RIGI DDX3X DDX39B DHX9 DDX19B DDX21 DDX17 DDX56
